Gene lists read by software from the paper's tables and supplementary files (Rummagene). Names were converted to human gene symbols, whatever the organism studied; row order is not kept.

Genes (32): AMBP, APOA1, APOH, C3, C4A, C4BPA, C7, C8A, C8G, C9, CFHR1, CLU, COMP, CRISP3, CTSD, EFEMP1, F2, FGA, GM2A, HPX, HSPG2, ITIH4, LUM, PLG, PRG4, PROS1, RNASE1, SERPINA3, SERPINC1, SERPINF1, SERPING1, TTR
Column: mmc1.pdf-0-Unnamed_0

Genes (40): AGT, AHSG, APOD, C2, C5, C8B, CCN5, CD5L, CFD, CFHR2, CP, CPN2, CST6, FBN1, FETUB, FGB, FN1, GSN, HRG, IGFBP4, IGFBP6, ITIH1, ITIH2, LDHB, LY6D, MSMB, NBL1, NPC2, ORM1, ORM2, PGLYRP2, PIGR, PRSS2, RBP4, SH3BGRL3, SLURP1, TNFRSF1B, UBA52, VCAM1, VTN
Column: mmc1.pdf-1-IGLL5

Genes (38): AGRN, AMY2A, APOA2, APOA4, APOE, AZGP1, C1RL, C6, CA1, CD14, CD59, CHIT1, CST3, ECM1, EFNA1, ELANE, ENDOD1, ENO1, F12, FBLN1, HP, IGFBP1, JCHAIN, KNG1, LRG1, LY6H, MT2A, PEBP4, PFN1, PROZ, PTGDS, SERPINF2, SOD1, TF, THY1, VSIG4, YWHAB, YWHAZ
Column: mmc1.pdf-2-CFH

Genes (38): A1BG, A2M, AFM, ALDOA, APOL1, ARSA, CALR, CD248, COL18A1, CORO1A, COTL1, CTSB, DEFB1, ENPEP, ESAM, FABP4, FGG, HABP2, IGFBP3, IGFBP7, KLK6, KRT81, LCN2, LGALS3BP, LTBP2, LTF, LYZ, MMP9, MPO, MYH9, PGLYRP1, PON1, PRDX2, RNASET2, SIRPA, SIRPB1, SPP1, TFF2
Column: mmc1.pdf-3-CDH1

Genes (37): ACTB, ANPEP, B2M, C1QB, C1S, CD40, CD44, CFI, CHGA, COL15A1, EFNB1, F13B, FAM3C, GKN1, H2AC11, HSPA1A, IGFBP5, ITIH3, KLKB1, LMAN2, LPA, LTBP1, LYVE1, MFAP5, MGAM, NECTIN2, PAPPA2, PI16, PSAP, REG1A, RETN, RNASE2, RNASE4, SECTM1, SERPINA5, SERPIND1, VMO1
Column: mmc1.pdf-4-DSC1

Genes (40): ANXA2, ART3, ATRN, BTN2A1, C1R, CAMP, CAPG, CCN2, CDH13, CDH6, CFP, COL6A1, DKK3, DSC3, F10, F9, FABP1, FLNA, GNS, H1-4, HGFAC, HYOU1, MASP2, MB, MEP1A, PPBP, PRNP, PRSS1, PSCA, ROBO4, SCGB1A1, SCUBE2, SERPINA4, SERPINA7, SPARCL1, SPINK5, TNFRSF1A, TWSG1, TXN, TXNDC5
Column: mmc1.pdf-5-ICAM1

Genes (39): AHCY, ANXA1, APOB, ASAH1, CADM3, CCL14, CD27, CD300A, CD300LG, CD55, CDH11, COL5A1, FCGR3B, FLG, FSTL1, H4C1, HBB, HMCN1, IGFBP2, KRT16, KRT9, LAMP1, LCP1, LOX, LRP2, MCAM, NID1, PCOLCE, PEBP1, PGA4, PILRA, RNASE6, SEMG1, SERPINB1, SERPINB3, SH3BGRL, TKT, TPI1, VWF
Column: mmc1.pdf-6-WFDC2

Genes (40): ALB, CEACAM8, CHI3L1, COL6A3, CRHBP, CRNN, CTSZ, DAG1, EGF, EPHA1, FABP5, FCGBP, FLG2, FLNC, FOLR1, FOLR2, GRN, HBA1, HRNR, IFI30, KLK1, KLK3, KPRP, KRT1, KRT10, KRT14, KRT2, KRT5, KRT6A, LBP, MSN, NEGR1, PVR, S100A9, SERPINA6, SOD3, SUMF2, TALDO1, TPM3, UMOD
Column: mmc1.pdf-7-IGF2

Paper: PMC12266154
